Paper: PMC9483577
Gene lists read by software from the paper's tables and supplementary files (Rummagene). Names were converted to human gene symbols, whatever the organism studied; row order is not kept.

Column: main.nxml--Code
Caption: The description and the scale of measurement for the variables were stated in **Table 1**  Summary of the regression variablesMPIAGEGENEXPMASFMSEDUFASCRDEXTASMMKIMKDLBCINCNFI
Genes (10): MPI, SMPD1, NFIC, CSF1R, MBNL1, AKAP13, FAS, MAS1, EXT1, RENBP
